Paper: PMC3507796
Gene lists read by software from the paper's tables and supplementary files (Rummagene). Names were converted to human gene symbols, whatever the organism studied; row order is not kept.

Column: 1475-2840-11-133.nxml--Gene
Caption: From the available SNPs, we selected those significantly associated (P≤**1**)  SNPs included in the analyses of random sample of EPIC-NL (n=1886)Insulin resistancePPARGIRS1GCKRIGF1GCKAbdominal obesityFTOMC4R1InflammationIL6RLEPRCRPADIPOQIL18TriglyceridesAFF1APOBAPOA5-A4-C3-A1APOA5FADS1FADS1-2-3GALNT2LPLMLXIPLPLTPTRIB1CLIP2ANGPTL3-DOCK7HDL cholesterolABCA1CETPLCATLIPCLIPGMMAB MVKHNF4A
Genes (27): ABCA1, ADIPOQ, AFF1, APOA5, APOB, CETP, CLIP2, CRP, FADS1, FTO, GALNT2, GCK, GCKR, HNF4A, IGF1, IL18, IL6R, IRS1, LCAT, LEPR, LIPC, LIPG, LPL, MLXIPL, PLTP, PPARG, TRIB1
